Paper: PMC12124929
Gene lists read by software from the paper's tables and supplementary files (Rummagene). Names were converted to human gene symbols, whatever the organism studied; row order is not kept.

Column: GR2025-7355474.nxml-Table_1-Symbol
Genes (29): ATP5MC3, BEX1, BRD3, BRDT, CDCA3, CDH1, COPZ1, EPAS1, FZD7, G6PD, GSK3B, HMOX1, JUN, MAPK14, MEF2C, PARP11, PDK4, PEBP1, PEX2, PPP1R13L, PTPN6, SENP1, SMAD7, SNCA, TGFBR1, TRIB2, TXN, WWTR1, YAP1
